Source: Rummagene, which extracts columns of genes from supplementary tables. Genes are given as human symbols even where the study used another organism, and not in the table's order.

Genes (9): ASCL1, CDH1, EPCAM, FOXJ1, PDGFRA, PDPN, PPARG, SCGB1A1, UCN3
Column: szac063.nxml--Antibody
Caption: an Odyssey FC digital acquisition system (LI-COR Biosciences). Antibodies and concentrations are specified in **Table 2**  Antibodies used for imaging and Western blottingPDPNEPCAMSPCECADCC10FOXJ1P63ASCL1PPARGPDGFRAIgG Alexa Fluor 488IgG Alexa Fluor 555IgG HRP

Paper: PMC9585953
